Paper: PMC12527931 (part 3 of 3)
Source: Rummagene, which extracts columns of genes from supplementary tables. Genes are given as human symbols even where the study used another organism, and not in the table's order.

Column: 41594_2025_1616_MOESM18_ESM.xlsx-Ext_Fig_5b-HEK293i_sgHBS1L_upreg
Genes (309): LAMC3, MDC1, SRGAP3, DNMT3A, LRPAP1, RPL9, KDM5B, USP22, CDC20, NOTCH1, FTL, ARHGEF17, RASGEF1A, INPP5D, ZCCHC24, MAP2K6, TAF7, ZNF773, ZNF329, HMCN1, FLYWCH1, PPP4R3B, IFT46, NES, STX3, DLG5, BAIAP2, ZNF154, ZNF614, ID1, DNASE1L2, MDM4, ATF7IP, ZNF862, CHST15, TRIM56, C12orf57, H1-0, SEC31A, ZNF84, PYGO2, OGA, ZNF891, ZNF256, STMN3, NCR3LG1, WDR1, SMTN, H4C2, CRIP2, INA, ZNF551, NEBL, SLC12A7, ZNF559, RNF187, MXD4, MBD5, IRF2BPL, DMPK, SIX4, ZNF234, C18orf54, CSNK1D, ARMCX3, HES2, TBC1D14, ZNF268, ZNF550, ZNF226, ZNF638, COL7A1, PERP, GRAMD4, AGPAT4, COL6A1, ZNF605, RBM47, TACC3, SEL1L3, EIF1, FOXK1, LAMA5, FN1, DTX3L, H4C9, IER2, H4C4, GDF7, ZNF585B, PWWP3B, ATP9A, H3C2, ZNF776, HLA-B, HIC2, ZNF529, IGF1R, UCHL1, H2AC20, AP5B1, ABCD1, PLEC, CASTOR2, CTSB, FOXN4, ZNF567, DHRS2, SAPCD2, FGFR3, NSD2, TUG1, ZNF121, INSR, KCNC4, SORL1, SMUG1, DNAJB2, ZNF264, ZNF266, CAMSAP3, MSL1, SIX5, CCNB1, CASZ1, ZNF875, AHNAK, ZNF586, SYNE1, SUN2, NEK9, NEMP1, TMEM184A, MT1G, ZC3H4, CTBP1, MGAT4B, ZNF530, EFNA1, ZNF8, KIF1A, FOXF2, ZNF26, EPPK1, KIF26A, AKAP6, NRARP, CNTNAP2, MAP1A, LRRC75A, PRPH, MORC2, RXRA, UPP1, SLCO4A1, NKD2, OBSCN, CD151, FAM114A1, CDCA5, ATP2B4, GSN, SMG5, EEF1A2, ZNF607, ADGRG6, RAP1GAP2, TXNRD2, ATP8B2, RALGPS2, MYEF2, H2AC11, LONRF2, LASP1, MED22, SAT1, NOTCH3, ZNF417, LRRC41, NTN4, ZNF134, LPCAT1, ADGRE5, TMSB15A, LTBP4, LRIF1, PINK1, TNK2, RFX3, KLF11, SNX19, CARD8, CALB1, CBX2, LAMA2, WDFY3, ZCCHC12, HOXC4, FLNC, CSRNP3, UBL4A, HMOX1, ZC3H6, CSRP1, EXTL3, DNAH6, ZNF224, LZTS2, TGFB1, ZNF549, CSTF3, SLC5A3, TRIM44, ZNF318, AURKA, AMOTL2, ZFP90, ATXN7L3B, SHROOM3, NECTIN4, ZNF772, SVEP1, ZNF850, NPTX2, ULK1, ARNT2, SECISBP2, CD59, CXXC5, HEMK1, ZNF229, SMAD3, NAV2, STMN2, RPS27, SALL4, ZNF136, NABP1, SLC25A36, STON1, ARL10, ZNF749, AKR1B1, DDR1, ZNF227, EPS8L2, NHSL3, HINT3, MDK, RYR2, CNN2, ZNF561, BCL9L, RUFY3, PHLDB1, ARC, OGFR, ZNF429, ZNF568, GATA2, RPL37A, COL9A3, APAF1, ID2, ZNF382, KRT8, MYORG, DNAJC22, BEX1, SAMD12, CSRNP1, GADD45B, ARID3A, UNKL, GTPBP3, ASPNAT, TET3, KANSL3, ZNF274, GSE1, PAN2, PLEKHA7, RHOU, UPF1, TEAD4, ZNF606, OVGP1, OPRD1, MGA, HSD17B11, SRGAP2, ZNF426, ZNF594, ZMIZ1, ZNF32, HSPA8, CACNA1H, REPIN1, PLEKHA6, ZNF140, TMEM129, CEP170B, TMSB10, COL6A2, THRA, MGLL, SLITRK5, TNKS, FURIN

Column: 41594_2025_1616_MOESM18_ESM.xlsx-Ext_Fig_5b-HEK293i_sgHBS1L_downreg
Genes (677): PAPOLA, CCN1, IPO7, TXLNG, TEX15, DAZAP2, EFHD2, SSRP1, DBI, HELLS, GDAP1, HMGCS1, TMED5, SHPRH, TMPO, DNTTIP2, AKAP9, ABCF1, CLNS1A, CLK2, RWDD1, WDPCP, MT-ATP8, GAS1, CMSS1, EIF4G1, NOP58, GFOD1, CCN2, SLC4A7, USP36, STK26, SIGMAR1, CYCS, THRAP3, HDLBP, HIF1A, NUDC, SLC7A1, CCT6A, BAZ1A, SMC3, GOLIM4, PRELID3B, TOMM40, KIF20B, PGP, SCD, LTV1, ANP32B, NPM1, CCT7, RUNX1T1, PTBP3, EIF3J, PFN1, MTHFD1, CARNMT1, NUDT5, CHMP4B, EIF4G3, EBNA1BP2, CAPRIN1, SYNCRIP, FTSJ3, PRKAR2A, ZC3H15, CSDE1, SUPT16H, HSPA4, NOL8, PTBP2, SF3B4, CNOT4, SRSF4, NPAT, IDI1, NUDT21, KIAA1586, SET, UBE2S, ZC3H13, EIF5A, RBM19, TCEAL4, GPR18, GTF3C1, PTMA, STIP1, LEO1, BDP1, DNAJC2, RIF1, DIAPH2, EIF5B, RTRAF, WRN, HYPK, CD2AP, SLC38A7, GARS1, GATAD2A, OR10A2, CEBPZ, KIF23, PRKAA1, NDUFAF8, THOC2, NFIA, HMGB1, DKC1, TTYH3, TDG, VRK1, HNRNPH3, ZFR, UBALD1, NOL10, TRMT6, COX6B1, EFCAB14, RPF1, HNRNPUL1, EIF3E, MORF4L2, SREBF1, RRP1B, ANKRD18A, NXF1, ANP32E, RBM26, ESF1, ELOVL5, SRSF2, MT-CO1, ANKRD52, HNRNPH2, EIF2B3, NRDC, PFKP, SERBP1, SNRNP70, RSL1D1, SLC30A7, CCNG1, KNOP1, NCSTN, KDM1A, MAK16, MTHFD2, APLP2, C9orf78, NAA15, TTC19, GTPBP4, LIN7C, USF3, NAP1L1, STC2, RRP15, MAP1B, ZNF711, MYBL2, TOP2B, TCERG1, ENO1, HNRNPA1, MOB1A, ILF3, VCAN, PLBD2, WDR75, MAT2A, BRCC3, COA7, PABPC4, ATAD3B, AK2, CEP290, ECM2, SF3B2, LENG8, SUGT1, RPL11, MLYCD, ARL13B, LUC7L2, SEPTIN7, BCCIP, CHAMP1, NME4, SPIDR, MT-CO2, MARCKS, GPI, NFAT5, RPL36, PRRC2C, COL10A1, HSPA14, HNRNPDL, PSAT1, PER2, LARS1, MT-ND4, DDX39A, PABPC1, DDX3X, SMARCA4, ATP13A1, EEF1B2, DGKH, SLC16A1, SRSF1, POLE3, PSMD12, HSDL2, SPRED2, CDC37, CTPS1, TLE1, INSIG1, HNRNPM, CDK16, EPB41L2, SLIT2, MYC, EI24, NSRP1, PSIP1, ITGA4, HSPE1, YWHAE, ACSL3, SMARCC1, PWP1, BASP1, TMEM123, OSTM1, TYW1, HSP90AA1, CCNT2, ACLY, HSPA9, CPLX2, EMSY, CCAR1, PEG10, DDX10, RAB18, TBCA, SMARCA5, BOD1L1, H2AC6, PEBP1, ENAH, ANKRD11, DROSHA, SNX3, FARSB, NRIP2, IQGAP2, KCNG3, EIF3M, CSE1L, LRATD2, RASEF, ATP6V0E1, PTGES3, TMF1, DDX18, TRMT11, HMGB2, SRRM1, HNRNPA3, TPM3, DDX27, FUS, DST, SNX9, AASS, OTUD3, HOMER1, LRRFIP1, ITPR2, PLP2, NUCLEOLIN, SRSF8, YWHAG, PMAIP1, HSP90AB1, DHCR7, HERPUD1, DEK, HK2, AMMECR1, CCT5, PHC3, PPP1R14B, CHD1, KTN1, HNRNPR, IGF2R, DDX5, ACACA, PPRC1, PPIG, TIMP3, UCHL5, UTP14A, SARS1, UBE4B, HYOU1, RBM8A, ROBO1, PHRF1, BTAF1, REV3L, DHX37, LGR4, MTREX, CACYBP, CYP19A1, TTLL5, TCEAL9, PAICS, CTH, AGPS, GNL3L, GAL, SLC30A1, CSTB, PNN, EXT1, TNRC6A, OSBPL9, HNRNPH1, SNRPF, PRPF40A, CALD1, GOLM1, DONSON, RBM25, PRP4K, TUFM, CCT4, SLC7A5, S100A10, HDGF, HNRNPA2B1, LMNB1, MAP7D3, RAD23B, R3HDM1, CACNA2D1, EPB41, PA2G4, PES1, USP15, FTH1, SLC8A1, WDR43, OLA1, RRP36, DBF4, EPHA7, CCDC138, ARK2C, RPL5, DAZAP1, DYNC2H1, RPL36AL, MARS1, FASN, ZNF644, STRN, PHF14, SSB, HMGN1, C1QBP, SLK, NASP, TALDO1, ASCC3, ZNF292, MT-ND6, RPL23, SYNE2, SPEN, GSPT1, MRPL42, EIF2S2, MRPS34, NEFL, EIF5, TMED2, YBX1, HMGN5, MXD1, POLA1, KIF5B, PITPNB, TTC3, AGAP9, HNRNPF, OR2AG1, TLE4, ATF4, SRM, ZNF703, DHX9, CHCHD10, CCT8, SFPQ, PDXP, LUC7L3, GLUL, SF3A3, VPS13A, CAMKMT, RPL27, NACA, FAM222B, HDAC8, RSRC2, SLC12A2, SMC4, CNTN2, PFAS, MT-CO3, SSBP1, DHCR24, TUBB, PPARGC1B, PCSK5, NSUN2, SRRM2, ERBB4, BEX3, NDUFA10, RANBP1, NOP56, ELOVL2, TXLNA, RND3, PRPF38B, HNRNPC, UTP15, SH3GL1, GPR135, NLN, PUS7, RAB7A, BACE2, DNAJC8, REEP5, CLSPN, TRIM33, CCDC66, CRLS1, NOLC1, MAGOH, EWSR1, DNAL1, CCND2, SQLE, GEN1, IPO9, TGS1, CTU1, MYO10, CDC42EP1, AZIN1, CLU, TARS1, FSCN1, SLC6A15, GNL3, NUCKS1, NCAPD3, PCNX4, CDKN2B, ANKRD12, RIOK1, CFAP20, NAE1, KLHL15, AHSA1, HNRNPAB, SLC20A2, SREK1IP1, MAPK1IP1L, TUBA1B, ARL5A, GPATCH11, CDK12, ASPN, POLR3G, SACS, PNP, CAP1, SMC6, SNRPD1, LYAR, TOP1, RCN2, ALDH1A2, MT-ND1, SEPHS2, PUM3, CNKSR3, TUBE1, LSM14A, NDUFAF2, HCFC1, ZNHIT6, SOX9, POM121, CA2, YWHAB, PMM2, C11orf58, SAMHD1, ANKRD26, CYP51A1, ALKBH6, ID4, SMC1A, CDCA7, PDCD5, MT-CYB, ASPH, PHGDH, DDX1, NEFM, NPIPB4, OXNAD1, LDLR, SBDS, RAD18, HBD, DIMT1, GAN, UHRF1, EIF4A1, ACTN4, NAA50, FDFT1, KHDRBS1, SF3A1, MRPL17, NSA2, TNFRSF13C, PKM, BCLAF1, NONO, LIX1L, XRCC5, MBNL1, PM20D2, NEMF, CMPK1, YBX3, DDX24, G3BP1, HBS1L, YWHAH, GPATCH4, SRSF7, OMD, SEC62, MT-ND2, HES4, RPL24, SUMO1, LSM12, SRSF6, DCUN1D5, VDAC1, SRSF5, ZNF746, TTLL12, TSLIG3A, EIF1AX, SEPTIN2, STRAP, MPHOSPH10, EIF2S1, MTHFD1L, UTRN, MT-ND4L, CDK11B, BEX4, IBTK, CTHRC1, KHSRP, ANP32A, PPM1G, HMGA1, FABP5, RRP8, SPRYD4, RPF2, BOLA3, HNRNPU, RB1, GNL2, DNMT1, PNPT1, ERO1A, FSBP, CHD3, CCDC34, SMC5, PRDM6, ANO6, MT-ND5, DDX21, CRYBG3, DDX42, STUB1, TCP1, ZSCAN12, DDX46, NAMPT, SNRPA1, ATG3, U2SURP, EPRS1, WARS2, LDHA, RO60, POLR2F, TMEM50A, ARRB2, HSPD1, BCAT1, LRRC58, PPIA, UPF3B, ATR, SREK1, HTATSF1, ELOA, TRA2A, NR4A3, MDN1, ATP1A1, TUBG1, METAP2, AGO1, MTA1, IK, CARM1, FBN2, MAP4K5, MEGF8, EIF3G, CALU, MT-ATP6, CHERP, RPS6KA5, IVNS1ABP, GOLGA4, MCM9, MIA3, PLOD2, TSR1, CCDC88A, YARS1, TRA2B, SEC63, LRPPRC, TPR, ITGB1, ATP6V1G1, FADS1

Column: 41594_2025_1616_MOESM21_ESM.xlsx-Ext_Fig_7i-Gene
Genes (684): H2AC6, H3C3, UTP18, MAT2A, FH, ESRP1, H2BC9, GADD45GIP1, CCDC47, SELENOW, RAC1, H2BC15, PFDN4, H2AC4, PRDX6, ARL6IP1, PYCR1, SFPQ, TIMM13, MRPS26, TAF11, PRAC1, DPPA4, CCT3, AZIN1, FXR1, ENO1, PSMB4, AP2A1, CNBP, EIF3B, LCMT1, GTF3C4, PRAF2, GORASP2, METTL1, DNAJC11, MRPL17, EIF3H, CNN2, NDUFC2-KCTD14, MIX23, RPS29, DSP, C11orf58, MRPL16, PAK2, MORF4L2, NOB1, SPINDOC, COPS3, SNRPE, MAGOHB, H3C8, CAPZA1, TIMM17A, SQLE, TRMT61A, H2BC4, IVD, AURKB, PCBP2, H1-10, CDC5L, SAP18, SF3B4, ARPP19, H2AC14, CCNB2, SRSF2, NDUFB6, ARF4, CXADR, COX5B, ZMAT2, MRFAP1, SPATS2L, MAGED2, TPT1, CTSC, MATR3, MCM6, GNL3L, LRRN1, PPT1, SRSF1, SAFB, VTA1, SPCS1, FARSB, APLP2, DEGS1, CCND2, G3BP1, HCFC1R1, GRPEL2, MRPL52, SCNN1A, ATP5PB, ATP6V1H, SNX3, TMX1, APRT, TRIM44, CUL4A, MRPL27, PMF1, KARS1, HDGF, PRIM1, STMN3, H3C10, CDC6, FOXH1, WDR3, DHX36, GPC4, NODAL, SF3A2, LRRC47, AIMP2, XRCC6, RBM3, EIF2A, TGOLN2, BCKDK, CD46, MRPL44, HNRNPC, CLTA, HSD17B12, AAR2, PJA1, ZNRD2, IDH3B, NLN, P4HB, COPB1, HDAC3, PSIP1, COX8A, MRPS2, TALDO1, ADD1, PEX19, SMYD5, IREB2, ATP6V1E1, UNG, GART, SRRT, USP9X, EMG1, MRPS28, MTAP, VPS51, MRPL39, FLNA, PFDN1, EEF1A2, YTHDF3, CPSF3, MALSU1, GTPBP4, PLS3, SLTM, SYNCRIP, ENOPH1, MARCHF7, H2AX, TXNDC17, AEBP2, HSPA9, H2BC8, PRPF38B, PDHB, GLYR1, RNF138, DCPH1, SNRPA, MRPL38, TUBB2B, HSPBP1, CASP3, RPS21, MRPL9, NIPSNAP1, PGRMC1, SF3A1, NDUFB2, HK1, ARL5B, LRAT, RPS19BP1, CCAR2, RTN4, COPG1, WDR82, PCNA, HMGA1, SERPINH1, CD9, EIF4G2, OTUD6B, ARHGDIA, NCKAP1, PDLIM1, STK26, H3C6, APH1B, EIF3E, GOLPH3, LSM5, MEAF6, ANAPC5, RAB11B, COXFA4, ZSCAN10, RPRD1B, USP44, NOL11, U2SURP, DNMT1, SF3B2, NDUFB9, ALDOC, ZC3H15, NPM3, UBE2V1, H2BC6, REEP5, LSM3, RACK1, MRPS11, CDH3, PTAR1, ALDH18A1, NDUFA7, NOL7, DDB1, EXOC2, H2AC15, UNC45A, RPUSD4, RBM28, DNM1L, STT3A, CLDN6, MRPL30, MTREX, ATP5F1A, JARID2, ITM2B, PRKRIP1, TMX2, L1TD1, EXOSC6, EXOSC9, ATP5MG, FSCN1, WEE1, HSPA4, ARF3, MRPS14, CSTB, ERP29, CALB1, RIDA, CSTF3, H2AC13, COX7C, NUDT1, EPB41L2, TUBB2A, KRR1, NDUFC2, SRP68, SERINC5, EXOSC1, FIP1L1, TMEM128, PTCD3, WDR33, H1-2, IRX2, SRP54, NDUFB11, ARL6IP6, DTL, OXA1L, H3C11, CDK1, PTBP3, OTX2, UBE2G2, COPS2, ATP6V0C, MGST1, HNRNPF, PSMA6, MARCKS, SEC24A, CAPRIN1, RND3, CHURC1-FNTB, PSMA5, EIF2B4, MDH2, ZNF24, SLC29A1, H1-1, SFXN4, LSR, DDX6, DDX21, MACROH2A1, GEMIN2, TPM2, KDM5B, PRPF4, KRT8, RPS16, ALDH9A1, ACO2, GNG5, CRABP1, TRIAP1, PRORP, STAM, H2BC10, APOE, MRPL18, PIGT, SNRNP200, WBP11, MRPS35, GFM1, ATIC, AP1M2, PHB2, SRSF11, CRNKL1, SPIN4, HSD17B4, IPO5, ZRANB2, BCCIP, ACOT13, NUDT15, SRSF10, MRPS18C, COX7A2L, POLR1D, CCDC86, MARCKSL1, RPS13, HNRNPK, ESYT1, RALA, UBR5, PDIA6, VAPA, IDH1, GMNN, EDF1, SEC11A, RRP9, RRM2, BCL10, COX6A1, ATP6V1G1, TMEM230, CAPNS1, RHEB, EIF3G, RAB8A, TFAM, UFC1, UBQLN2, H2BC7, TOMM6, AKIRIN2, EEF1E1, PPM1B, UBE2G1, H2BC14, ZCCHC3, CSTF2T, QARS1, CLTC, RPL13, DDX5, MED29, TRAP1, FAM32A, MRPS6, AKR1B1, PSMD13, MRPL14, RRP36, COX5A, PRRC2C, PPA2, DGUOK, PRKCSH, NDUFA9, ABCF2-H2BK1, MRM3, TRMT112, ATP5F1B, NAT10, BABAM1, MYH9, DDX49, SMARCA5, ATG12, XRCC1, PKM, ERLIN2, EARS2, MRPS9, JTB, ARGLU1, DARS1, H2AC12, MYL12A, CAPG, NUSAP1, OAZ2, RAD21, LASP1, RRBP1, OAZ1, H2BC21, MRPS25, CDCA8, PLK1, PSMB5, PMF1-BGLAP, GLOD4, ATXN2L, LAMTOR2, FEN1, RRP7A, RPL17, PDF, CSNK1A1, CSE1L, MRPL34, CLU, H2BC5, TMED3, ELP2, TSN, GTPBP1, DIABLO, KHDRBS1, LIMD2, NDUFA1, POLR3C, SOX2, PRPF38A, TMEM9, TRIR, MLH1, URM1, EXOSC7, EML4, RPL17-C18orf32, PFAS, DDX27, MT1X, ZSWIM7, COMMD2, MAIP1, RPN1, MORF4L1, TXNL4B, CALD1, SET, NME3, MRPS30, IPO7, FGFBP3, SPAG7, H2AC7, DPM1, RRM1, FKBP10, PPIG, H3C1, MYL9, C18orf32, H3C2, ECD, SMARCC1, EMC4, TBCC, MRPL47, TPX2, NET1, MMS19, KLF10, ZNF483, MYL12B, RBM17, FOXD3, ARHGAP1, AQR, H1-5, HMGN4, SMU1, CCT4, RBM14, H2BC11, MRPL12, GIPC1, ARF6, NUCLEOLIN, MRPL20, H2AC8, PNO1, SARAF, RSL1D1, REX1BD, MRPS18A, TAF1D, IFITM3, CDT1, H3C12, UTP6, ADSS2, H2AC20, TOMM7, TIMM21, RFC3, SF3B1, MRPL58, DLST, SSB, ZIC3, MARS1, TNPO3, VBP1, MCM4, LIN28A, ISG20L2, KIF2A, PFKL, ATP5MF-PTCD1, CDC23, TK1, WAPL, SRP14, DDX42, FKBP1A, NOLC1, TPD52L2, SELENOF, EIF3L, MRPS27, H3C4, SDHC, PROM1, EXOSC10, CRABP2, TAGLN, POLR2B, DDX47, MTHFD1, HCCS, DDX3X, LAMP2, SRPRB, TIMM50, LONP1, LRPPRC, KIFBP, DR1, HMMR, VIM, TMEM69, UBE2C, OBI1, SHMT2, PPID, SGTA, EIF4E, COPE, H1-4, OGDH, PPM1G, PABPC1, CAP1, WDR74, MCM3, RTF2, RAB1A, CCNK, LMNB1, H2AC11, TOP1, ENSA, RNF114, CBX5, SKIL, XRN2, UTP15, GOLT1B, CFAP68, DDX18, SPRY4, UBFD1, LIG1, UQCRB, NXT1, NDUFV2, HADHA, PEBP1, C1QBP, UBAP2L, COX7A2, SSR3, VPS4A, JPT1, SLIRP, GOT2, ABCF2, ALDH7A1, DNAJC2, CLNS1A, SNRPD3, PPP1R7, LUC7L, EXOSC3, FASTKD4, TPP2, CNIH1, PFN2, RAB11A, MPHOSPH10, ECHS1, MRPS17, CCT8, CKAP2, HNRNPU, MRPL32, SPTLC1, PARK7, SELENOI, ARG2, SLC25A5, ITPA, NUP98, H2AC21, MRTO4, EIF5, H2BC13, UGP2, CLSTN1, H1-0, DHX15, CCND1, HSPB1, SNX12, TOP2A, GLUD1, PSAP, H2BC12, SELENOT, MRPS10, SYF2, NUDT16L1, NGRN, WDR18, OLFML3, RNASEK, TUG1, SLC39A14, OCIAD2, PPA1, TIMM9, GSR, PIERCE1

Column: 41594_2025_1616_MOESM21_ESM.xlsx-Ext_Fig_7j-Gene
Genes (41): H2BC7, H1-0, H3C8, H3C3, H1-4, H2AC6, H1-5, H2BC21, H2BC8, H3C10, H2AC21, H2BC11, H2AC20, H3C11, MACROH2A1, H3C1, H2BC12, H2AC11, H3C2, H2BC14, H2BC15, H2AC13, H2BC10, H2AX, H2BC6, H3C4, H2AC15, H2AC12, H1-10, H2AC8, H1-1, H2BC4, H2BC13, H2AC14, H2BC9, H2BC5, H3C12, H2AC7, H2AC4, H3C6, H1-2

Column: 41594_2025_1616_MOESM22_ESM.xlsx-Ext_Fig_8a-gene_id
Genes (769): RPS16, MRPS35, H1-2, DNMT1, RPS8, GIPC1, NDUFC2, LAMP2, SARAF, RTN4, RPL10, RPS11, UBE2V1, VPS4A, NXT1, HSPBP1, ZC3H15, MIX23, UGP2, RPL37A, H1-5, C1QBP, SEC11A, PNO1, FLNA, SRSF1, HNRNPC, NGRN, GLOD4, RPS5, DDX27, PRKRIP1, H2BC11, TGOLN2, RPL17-C18orf32, RPL32, TOP2A, CSE1L, CAPZA1, EPB41L2, RACK1, RPS3A, SSR3, DSP, RIDA, BCCIP, AQR, H2AC15, TIMM9, MAIP1, EIF5, RPL11, TRMT61A, RPL24, NPM3, SOX2, SRSF11, WAPL, SF3B4, TRAP1, ELP2, PIERCE1, ZNF483, PPP1R7, COX7A2L, LMNB1, H3C8, SRSF10, UQCRB, RPS27, AZIN1, TMX1, ATP6V1H, SNRNP200, BABAM1, MARCKS, NOL7, DPPA4, STAM, UBR5, WDR82, SSB, H3C11, PSMA5, EIF3L, DDX5, MTREX, RPL36, MATR3, IDH1, SQLE, RPL6, RPS29, COX8A, RPL38, TOMM7, PRORP, CLSTN1, RPL7, EMG1, TMEM69, UNC45A, HSPA4, RRM2, H2BC9, KIF2A, SPRY4, FAU, PSIP1, ARL5B, EEF1A2, GEMIN2, DIABLO, MRPS11, ATP5F1A, ATP6V1E1, LUC7L, MTAP, CCT8, PDLIM1, GTPBP4, CDC5L, IREB2, RFC3, EIF2A, TPD52L2, NME3, NIPSNAP1, RPS6, RRBP1, COMMD2, CCDC86, RPS24, NDUFA9, ITM2B, RPL23, LSR, RAD21, TMED3, H2BC7, COX5A, AP2A1, RPL9, RPL26, ATP5PB, LRRC47, ARG2, CD46, EML4, MDH2, NDUFB2, LRPPRC, EMC4, HDGF, NODAL, KRT8, AAR2, TPX2, LAMTOR2, SLC25A5, RPSA, MRPL44, STMN3, NDUFC2-KCTD14, OBI1, EEF2, OCIAD2, U2SURP, SF3B1, REEP5, POLR3C, LRAT, LSM5, RPL34, RPS4Y1, XRCC6, GMNN, RPL21, TIMM17A, EIF3A, RBM17, CDT1, CLNS1A, PYCR1, SLC39A14, RPL13A, C11orf58, RPS13, METTL1, EXOSC9, CDC6, H2BC14, SYNCRIP, ARHGDIA, RPLP1, MRPL20, COX7C, RPS14, MRPL14, NUDT1, CALD1, MCM3, CCND1, ARL6IP6, JPT1, RPS3, RPLP0, RPL3, PTBP3, PFDN1, FOXH1, AKIRIN2, SMU1, OAZ2, SLIRP, NUDT16L1, RPS26, OTX2, MRPS28, URM1, POLR2B, H2BC4, CCDC47, SPTLC1, MRPS18A, PRPF38B, GPC4, LIG1, EXOSC6, UBFD1, SET, USP9X, MRTO4, EEF1D, SLC29A1, SRPRB, DEGS1, ENSA, PDIA6, DNM1L, FGFBP3, RPL41, RPL17, DDX6, CXADR, RPS21, ATP6V0C, MRPL12, RPL27A, FSCN1, VTA1, RPL29, RPL4, PRPF4, ATP6V1G1, CTSC, MRPS27, RAB8A, RPS4X, CLDN6, TXNDC17, MRPS9, PPT1, MRPS26, EEF1B2, FIP1L1, CAPNS1, MRPL27, CDK1, WDR74, CCT3, H3C12, ABCF2-H2BK1, LSM3, TPP2, SFPQ, TAF11, MARCKSL1, EIF3G, MPHOSPH10, RPS17, EEF1E1, NUP98, MRPL58, TRMT112, PSMD13, HCFC1R1, RPL13, TMEM230, RBM14, ZNRD2, SEC24A, FH, UNG, CFAP68, DDX18, HSD17B12, SNX3, MRPL9, UTP6, NCKAP1, MRPS2, H3C6, ERLIN2, RBM28, H2BC21, SPATS2L, WDR18, DDX47, PTAR1, PFAS, USP44, GFM1, HK1, TNPO3, IPO5, KIFBP, RRM1, TIMM21, RPS20, RPL36A, EIF4E, H2AC21, TPM2, MRPS10, PLS3, HMGN4, RPUSD4, LRRN1, MRPS30, MRPL16, APLP2, FKBP1A, TIMM13, HDAC3, EARS2, L1TD1, RAB11A, DPM1, TMEM128, EDF1, ABCF2, ATP5MG, CDH3, SAP18, PCNA, MRPS14, WEE1, PARK7, HMMR, OLFML3, SFXN4, ZNF24, JTB, RPL31, SNRPE, TK1, RPL23A, VPS51, NDUFB9, SPAG7, RND3, RPS15A, RPS12, DHX15, FASTKD4, RPL22, CAPG, CKAP2, TUBB2A, WDR3, H2AC11, RPL35, ACOT13, HSPB1, MRPL39, MGST1, PRIM1, JARID2, H2BC13, TALDO1, SNRPA, MRPS25, GNG5, UBE2G2, EIF3B, TUBB2B, RPS9, TRIM44, RPS15, GSR, PDHB, IRX2, COX5B, EIF3F, CAPRIN1, NAT10, CLU, MACROH2A1, ESRP1, UBE2G1, MARS1, FXR1, MRPS17, MRPL34, P4HB, H3C3, PEX19, NOLC1, KLF10, LASP1, RPS19, ATG12, NUDT15, ZCCHC3, RRP7A, RPL18, GTF3C4, COPB1, SAFB, PMF1, RPL8, PROM1, NUSAP1, ADSS2, DDX49, ZSWIM7, RNASEK, CHURC1-FNTB, PIGT, ATP5F1B, H3C4, ADD1, DDX21, CUL4A, PPID, EIF4B, WBP11, RPS7, MLH1, UTP15, DNAJC2, CCAR2, CD9, CNN2, H2AC4, ERP29, OGDH, SF3A2, PLK1, GNL3L, H2AC20, MRPL32, CASP3, HNRNPU, ZMAT2, PPM1G, H2BC15, H2BC5, RPL19, CSTF3, APRT, ARF4, SELENOT, PFDN4, TOP1, NDUFV2, CRABP1, SPINDOC, PSMB5, RPL37, AKR1B1, H2AC7, G3BP1, MCM6, H2AC6, MED29, SPCS1, ARF6, COPE, SCNN1A, FOXD3, MRPL17, APOE, SPIN4, C18orf32, RPL35A, DDX42, H3C10, LIN28A, MRPL47, RPS27A, MRPS6, ATIC, PEBP1, IPO7, RHEB, RNF114, PPIG, SDHC, UBQLN2, RSL1D1, PTCD3, VBP1, RPS18, DLST, MORF4L1, ALDH9A1, MEAF6, ENO1, PABPC1, ATP5MF-PTCD1, EEF1G, GOLT1B, RALA, ZRANB2, SNX12, ZSCAN10, AEBP2, OAZ1, PPA1, ISG20L2, VIM, CALB1, RNF138, MRPL30, MTHFD1, H3C2, SLTM, RPN1, ARHGAP1, CCNK, RPL12, LCMT1, CAP1, GORASP2, SRP68, DR1, NDUFB6, PCBP2, IVD, CRABP2, VAPA, DDB1, UTP18, CSNK1A1, HSD17B4, CSTF2T, COPG1, KRR1, CDC23, TPT1, H2AC14, AIMP2, EXOSC1, SHMT2, CBX5, EXOC2, RPS10, DDX3X, H2AC13, MYL9, RPL39, HNRNPF, KARS1, COX7A2, OXA1L, RAB1A, H2BC10, EXOSC3, CSTB, MYL12A, WDR33, NAP1L1, TFAM, MRPS18C, TRIR, PSMB4, PDF, RPL14, PRRC2C, ALDOC, EXOSC7, MALSU1, GART, ALDH7A1, RPL10A, YTHDF3, IDH3B, DGUOK, RPL28, PPA2, TAGLN, GRPEL2, PRDX6, TIMM50, EXOSC10, COX6A1, H2BC6, PPM1B, RPL30, DCPH1, COPS2, LIMD2, CCT4, H2AX, PRKCSH, RPS4Y2, IFITM3, FARSB, RPS19BP1, CPSF3, H1-4, ESYT1, ACO2, RPL27, MRPL18, H2BC8, HADHA, PMF1-BGLAP, GTPBP1, CRNKL1, MMS19, EIF3H, MYL12B, NDUFA7, ARPP19, PGRMC1, REX1BD, PHB2, SRSF2, MAGED2, SRP14, CNBP, GADD45GIP1, SF3A1, TRIAP1, NUCLEOLIN, CDCA8, EEF1A1, PAK2, ATXN2L, ENOPH1, AP1M2, NLN, LONP1, SERINC5, COPS3, HNRNPA1, UFC1, XRN2, MRPL38, FAM32A, RPL15, RPS23, MRFAP1, H2BC12, SMARCC1, NOB1, SERPINH1, RPL3L, MT1X, PSAP, SMARCA5, SNRPD3, RRP36, GLYR1, BCKDK, FKBP10, FEN1, OTUD6B, ECHS1, ITPA, STK26, DARS1, HSPA9, PRAF2, RRP9, MAT2A, PSMA6, DTL, GOT2, ARF3, TAF1D, PKM, RPS2, MORF4L2, HCCS, H1-1, ANAPC5, DNAJC11, POLR1D, SELENOW, SRRT, SELENOI, MYH9, H2AC12, MAGOHB, APH1B, RPL5, CNIH1, TMEM9, UBE2C, SRP54, BCL10, RBM3, SGTA, RPL18A, H1-0, ALDH18A1, PJA1, TBCC, RPLP2, RAC1, NET1, RPL7A, CLTC, COXFA4, SMYD5, RPS25, TOMM6, MRM3, NDUFA1, ARGLU1, SKIL, RPS28, TSN, EIF3E, TXNL4B, HNRNPK, UBAP2L, TUG1, TMX2, PFN2, RAB11B, NDUFB11, PFKL, ARL6IP1, PRAC1, GLUD1, QARS1, DHX36, H3C1, H2AC8, MCM4, RPRD1B, XRCC1, NOL11, SYF2, HMGA1, CLTA, ZIC3, MARCHF7, MRPL52, CCND2, GOLPH3, ECD, SF3B2, PRPF38A, AURKB, EIF2B4, RTF2, KDM5B, SELENOF, KHDRBS1, CCNB2, EIF4G2, H1-10, STT3A
